Source: Rummagene, which extracts columns of genes from supplementary tables. Genes are given as human symbols even where the study used another organism, and not in the table's order.

Genes (5): ARNT, PER3, NPAS2, CRY2, BHLHE41
Column: peerj-11-14734-s001.docx-0-Gene
Caption: BHLHE41, CRY2 and PER3 were purchased from Tianyi Huiyuan Biotech (Beijing, China), shown in **Table S1**  Primer sequences  Click here for additional data file

Paper: PMC9869779
